Source: Rummagene, which extracts columns of genes from supplementary tables. Genes are given as human symbols even where the study used another organism, and not in the table's order.

Genes (9): IFIT1, OAS1, ISG15, IFI44, CDKN1A, IFIT2, CCL5, TP53, CXCL10
Column: 41388_2021_Article_1903.nxml--Target
Caption: 18STP53TP53 3′UTRCDKN1AIFNαIFNβIFNγCCL5CXCL10IFI44IFIT1IFIT2OAS1ISG15ChIP-qPCRChr12 Desert

Paper: PMC8755525
